Gene lists read by software from the paper's tables and supplementary files (Rummagene). Names were converted to human gene symbols, whatever the organism studied; row order is not kept.

Genes (14): FAAH SLC1A3 TPH2 SLC6A4 FKBP5 CNR1 BDNF HTR1A COMT CRHR1 HTR1B TPH1 NR3C1 HTR2A
Column: jnnp-2019-322636.nxml--Gene_symbol
Caption: CNR1, FAAH, FKBP5, CRHR1, NR3C1, COMT, BDNF and SLC1A3 were included in our analysis (**table 1**)  Candidate genes and SNPs and genotype frequenciesHTR1AHTR1BHTR2Ars6311TPH1TPH2SLC6A4*CRHR1rs1876831CNR1FAAHFKBP5rs3800373rs1360780NR3C1BDNFCOMTSLC1A3

Paper: PMC7402460
